Paper: PMC11267077
Source: Rummagene, which extracts columns of genes from supplementary tables. Genes are given as human symbols even where the study used another organism, and not in the table's order.

Column: main.nxml-Table_1-PTM_category
Genes (21): IREB2 ACSL4 LTF ZEB1 GSTP1 NFE2L2 GPX4 BECN1 HSPA5 OTUB1 UMPS TP53 NCOA4 EIF4E HSPB1 JUN HPCAL1 TFRC HELLS SLC40A1 SLC7A11

Column: main.nxml-Table_1-Substrates
Genes (21): USP11 CKB HIF1A NEDD4L NFE2L2 PRKCQ SETD7 PRDX3 DHODH FBXL5 OGT ALOX12 EP300 PRRT2 ACSL1 SLC7A11 CARM1 SENP1 YAP1 SMURF2 ACSL4
